Paper: PMC10694418
Gene lists read by software from the paper's tables and supplementary files (Rummagene). Names were converted to human gene symbols, whatever the organism studied; row order is not kept.

Column: nrp-17-1084-s002.xls-nrp-17-1084-s002-Unnamed_1
Caption: are expressed as the fold difference of the gene of interest relative to β-actin. **Supplementary Table 2**  Supplementary Table 2Primers used in the experiments
Genes (6): DNMT1, DNMT3A, DNMT3B, IL18, IL6, NLRP3
